Paper: PMC8821934
Source: Rummagene, which extracts columns of genes from supplementary tables. Genes are given as human symbols even where the study used another organism, and not in the table's order.

Column: mmc2.xlsx-Positively-regulated_genes-Table_S1_Gene_expression_profiles_of_siITGB8-AS1_compared_to_siCTL_in_HCT116_cells_mined_by_RNA-seq
Caption: by ITGB8-AS1, respectively (fold change > 1.5, q < 0.05) (Figures 3A and 3B; **Table S1**)  Table S1. Gene expression profiles of siITGB8-AS1 compared to siCTL in HCT116 cells mined by RNA-seq
Genes (636): HES1, LYPD3, ARHGAP23, FKBP8, CHPF2, NEURL1B, CRIP2, TNRC6C, CERCAM, ACTN4, TET1, ARC, ALPK2, FA2H, GPSM3, TMC4, WFS1, PLCD4, SLC67A1, FAM222A, TMEM86A, DUSP9, FURIN, SERINC2, PIK3R2, WDR24, ZNF687, AFAP1L1, LARP6, CACNA1H, TGFA, SLC2A1, AHNAK, KANK2, NXPE3, INSYN1, TNRC18, DENND2B, FAM43A, MICALL1, ADGRB2, AMH, MEAK7, LFNG, MYDGF, LAMB3, ARHGEF40, LZTS2, PCIF1, LMLN, AGRN, SLC26A11, HLA-F, GARRE1, RAPGEF2, BAIAP3, ADGRE5, ARMC7, ALS2CL, EFCAB14, LAT2, APOBEC3B, MAN2B2, SEC24D, ECM1, SORT1, ATP8B2, TMEM158, CYP4F11, PLEKHA4, CAVIN3, PITPNM1, HDAC4, MRC2, JDP2, CDH15, GGT5, PRMT2IP, IFFO1, LGMN, CYP4F12, RNF208, NIBAN1, MEGF6, PLCD1, NEURL1, APLP1, TMC6, TINAGL1, SPRED3, SEL1L, PLOD1, KDM4B, FRZB, FBN3, WDR81, PIP5K1C, PRSS8, MYH15, ADAMTS10, CDC42BPG, NOTCH3, SCRN2, ZFYVE1, MICAL2, ENO2, NAGK, FN3K, INPP5J, STXBP1, TPBG, CDC42BPB, IRF9, ATG2A, ABLIM3, NTN4, XKR8, SLC25A42, GMPPB, SEMA6B, IFI6, RNASE1, VSIR, MCAM, TOB1, CLDN9, BHLHA15, LAMB2, TOR4A, PRR36, INAVA, RASSF2, SLC16A5, LAMP3, SERPINB8, NCK2, SOX9, PTPN6, DCAF11, CHST6, MYO9B, SOCS3, SLCO1B1, MEGF8, CAMK1D, RARA, ANO1, LDLR, DEGS2, SLC39A13, ITGB5, FBLN5, HR, OLFML2A, MXD4, KLHDC7B, SYVN1, PLEKHA6, SPEG, CDA, TPST1, KLK6, PKD1L2, SYNM, MAPK8IP3, NEIL1, FHL3, PACS1, ZCCHC24, UHMK1, EPS8L1, ADGRA2, KANK3, KRT86, PTMS, CORO6, COL7A1, INPP5D, ELF3, DNM2, KLF8, PRSS33, MYH9, CACNB1, NFATC2, GALNT9, RFNG, FOLR1, PXN, MEIS3, IFNE, TGM2, SUSD2, CLIC3, ESAM, ZBTB45, TMC8, SHF, PLEKHB1, TIMP2, SREBF1, SGSM2, KLF2, B3GNT9, SRCIN1, RTN4R, RBPMS, ABCB6, NOTUM, SREBF2, CDCP1, TRIOBP, WIPI1, DCLK1, TLCD2, LAMA3, ZBTB18, S100A10, CDKL5, PTAFR, CCDC9B, CBX4, BRSK1, RBP1, ARHGEF17, MFSD2A, GDPD5, RAI1, SSC4D, BCL9L, TMEM214, AHDC1, LMTK3, CHST12, CHPF, NUP210, TRPM4, OSBPL7, EBF4, MYADM, SLC27A1, NLRP1, RORC, SSTR5, OSBPL10, PLEC, PMEPA1, LMNA, MISP, TMCC1, TRIM38, TTC7A, SPTBN5, NYAP1, ABR, HTATSF1, DMTN, BAZ2A, CREB3L2, ARAP1, RAET1L, CREBL2, RAC2, TOX2, RHPN2, IGSF3, CASP10, SERPINA5, AGFG2, HOXB5, SH3TC1, CCDC85C, TJP3, ABCA12, IQGAP3, NCOA3, LDHD, PPP1R13L, ABCC3, DLX4, SCARB1, ZNF185, SYTL1, STARD10, CCDC120, ESPN, USP16, VANGL2, TSC22D4, HPCAL1, PCSK9, C2CD2L, PLEKHG6, MYRF, MICALL2, SLC22A31, PGPEP1, PDE9A, GSN, HOXB6, PRSS16, STIM1, TSC22D3, MAP7D1, LRRC56, VIPR1, ANO8, PPL, DLG4, ZNF467, CLCNKB, TNS4, COL6A1, MSLN, ITGAX, SYNE1, GJB4, ALDOC, CITED4, DTX2, CPNE1, KLHL30, POPDC1, LIPE, PPP1R18, ZC3H12A, FADS3, PC, CYTH4, PLAU, CYP1A1, MAGED2, OGDHL, PLD1, EPS8L2, MPRIP, OBSCN, AMIGO2, SLC38A12, DGKQ, TOM1L2, RHBDD2, IL17RE, PPP1R1A, SMAD6, TBC1D22A, IRF2BPL, TP53INP1, IL17RC, ZNF385A, CLDN3, ST6GALNAC4, CDK18, REXO1, NCOR2, FXYD5, ATOSB, HSPA5, PHEX, PNMA2, ARHGEF18, LAMA5, HAP1, MST1R, SMIM14, PLLP, CEP295NL, PPP2R5B, RNF223, ALPG, CNOT12, TRIM25, ACVRL1, TGFB1I1, CCNP, SIPA1L3, PADI3, TFAP2C, ATP11A, RAET1E, SLC33A2, CUEDC1, PKD1, RASGRF1, ANKRD13D, PAQR6, PRSS22, AFAP1L2, TMEM125, BCAR1, PHGDH, CLCN6, LLGL1, ABCA7, GPR20, ARHGEF2, TYK2, PLSCR4, LRG1, RILPL2, TACC1, MMRN2, SERPINF2, MLXIPL, FAM107B, CIC, ZNF358, KRT7, PCSK4, SERPINF1, CDK2AP2, TRIM62, GPRIN2, SLC16A3, CYSRT1, NAA40, SPARC, TECPR2, B3GNT7, ABCD1, CREB3L1, PTGS1, THEMIS2, ABHD8, SOX13, FN1, ADGRG1, CCDC68, GGT7, LRBA, DES, MAP3K3, MGLL, UBN1, PELP1, ACOT11, LZTS1, RBCK1, MYT1, PLXNB2, COPG1, FOXO6, HMG20B, PCDH1, LOXL2, CUL7, PDLIM7, AAK1, WARS1, PPARA, UNC13D, HDAC7, PIK3AP1, PLOD2, PDIA4, FAM117A, SLC9A1, RGS14, IL1RAP, ZNF367, BCL3, FRMD4A, TRIM8, TLN1, REPS2, ITGB4, PLEKHG2, NFATC4, ELK3, ATP2C2, LIMS2, TNFRSF10B, CD79B, SYNE3, NUCB2, LSS, A4GALT, AP3D1, SLC2A6, FHL1, FUT1, ZSWIM4, QSOX1, CDH1, HKDC1, UPP1, GAS7, EPHA2, ARHGAP45, ORAI2, GLIS2, KLC3, KIFC3, SEMA4B, ARHGEF10L, PLEKHM1, ZSWIM8, ARFGAP3, LGALS1, NOTCH1, RAB5B, AXL, HSPG2, RASSF4, MNMIP1, LTBP3, BCAM, ERLEC1, WNT6, UBALD2, COL13A1, SMAD7, HID1, SEMA3B, GLI1, TMEM121B, TESMIN, FBLIM1, SYNRG, TSPAN18, KIAA0513, HELZ2, IL20RB, KDM5C, GTPBP2, PPFIA4, TNS1, CACNA1G, NOL4L, SVIL, ABTB2, C1QL1, TMEM92, TMT1A, EHD2, TNFAIP2, GFY, TNXB, IDH1, MYL9, SH2D3A, CAMSAP3, ITGB3, CYTH2, ABCG1, CA9, FLNB, SPINT1, ANK1, PRAG1, SERPINA1, VASP, DENND6B, ITGA3, RPS6KA2, CLIP2, BMF, MLPH, JUP, CRELD2, RNF187, SLFN5, PDGFB, HOGA1, ABCA2, MROH1, ACP2, LENG8, ACTN1, DRAXIN, GFPT1, C1orf226, DMWD, CSPG4, PTPDC1, FSD1, LIPG, TNIP1, ATF6, SUN2, PACSIN2, FZD2, DAP, ADCY9, TMEM59L, C3, ZMIZ1, ITGA5, NWD1, DACT3, DYSF, SLC38A10, IL18BP, LTK, P4HA2, TCEA2, B3GALT5, B3GNT3, DNAJC3, ALPK3, KLK1, LPAR5, PML, AKNA, PLXNA3, DEPP1, PRF1, USH1G, PLAT, TPCN1, BTBD19, RRBP1, SMG6, JUND, TCP11L2, FSCN2, EEIG1, PKP3, EHD1, NGEF, UBTD1, ALDH3B1, KRT81, FAM114A1, TMEM250, CNKSR1, GPR173, FLNA, HSH2D, HYOU1, KRT80, SRPRA, CLDN4, EVI5L, VWA5B2, RAVER1

Column: mmc2.xlsx-Negatively-regulated_genes-Table_S1_Gene_expression_profiles_of_siITGB8-AS1_compared_to_siCTL_in_HCT116_cells_mined_by_RNA-seq
Caption: by ITGB8-AS1, respectively (fold change > 1.5, q < 0.05) (Figures 3A and 3B; **Table S1**)  Table S1. Gene expression profiles of siITGB8-AS1 compared to siCTL in HCT116 cells mined by RNA-seq
Genes (447): AHSA1, CKMT1B, BEND6, GGCT, TMEM267, RPL22L1, EIF4E, ACOT13, PSMA3, M1AP, PPAT, VSIG10L, HSPA8, RRM1, PSMA4, TRMT10C, MANEA, ABCE1, TMEM126A, AKAP6, AP3B2, FH, GLRX3, NFS1, POLA1, GON7, SLC25A21, AP3S1, TAF5, DRC9, GPD2, CHEK2, NIT2, GNAL, CWC27, NKAIN1, LYRM7, ARMCX5, TMEM198, SDHAF3, NUP107, PLPP3, NR2C2AP, MED11, EGR1, UTP15, MSH2, CYBB, CDK14, PSMD14, COX6C, ATP6V1B2, PSMC2, ORC1, UTP18, RFC3, CSRP2, MRPL24, HEATR1, HAT1, RNF141, TXNDC17, PSMD11, TMEM177, TYW2, MRPL42, LIAS, CAMK2D, NEIL2, NDUFB3, MIPEP, PPIH, TXN, DGKG, ONECUT2, ACAT1, RAD51AP1, SLC16A14, COPS5, EOMES, RUVBL1, LSM3, FAM124A, GANAB, DKK1, THOC7, ATP5MG, SLC4A7, PSMA2, TOMM6, SMIM8, LIPT1, CYB5R5, GRAMD2A, OMA1, ZBTB2, GINS4, CR2, SYP, SLC16A10, GSTO2, IMP4, PDCD5, SNRPC, BCCIP, ATP5ME, WDHD1, DECR1, SAMD5, DCAF13, DOCK4, ATG12, TTC27, NLN, RWDD1, ZNF565, ZNF485, ESF1, MRPS22, NOP16, ANKRD29, PLA2G4A, ORC3, SLC27A2, GNPDA1, GLMN, CSTF3, NOL11, ME2, CPA4, MTREX, HOMER1, RPS27, TPM4, POLR1F, PSMD1, DUSP19, ZWILCH, PRPS2, PLGRKT, OXSM, RPP40, H2BC26, DDIAS, PPARGC1B, GDF11, CSE1L, PHF5A, PCDH7, WNT16, ZNF850, RUNDC3A, CSTA, TAF9B, ERI2, ODC1, GDAP1, SMC6, NMU, TM7SF3, RPF2, ZNF616, ATPSCKMT, BAG2, C11orf65, KLHDC10, PM20D2, ZNF267, POT1, PROS1, CPLX1, ATP5MC1, CDC7, EMB, SNRPE, NECTIN3, ZRANB3, MMACHC, POLE2, THAP9, MEGF11, PCLAF, NAA15, MTIF2, SLC9B2, STEAP1, SOCS6, MRPL15, POP5, SSBP1, KIF20B, ADM, KRTAP2-3, VGF, MRPL47, ITPR1, COQ3, ATG4C, WNT9A, FTL, VRK1, UTP20, FRRS1, FOS, ESD, ATP5PB, DNAAF2, DPH5, TMEM145, COX7C, GABRD, ILDR2, ARHGAP19, HPRT1, MMAA, ZNF239, MRPL50, ABRAXAS1, NBN, TIMM21, CLMP, SLC44A5, NIFK, NPM3, LRRC8B, CHRNA5, KIAA0319, SMIM30, NOL10, DUSP2, HAS2, GSTA4, TATDN3, ZNF354A, HSDL2, H4C1, H2AC25, PRMT3, POLR1B, ANKRD13B, AREG, NME1, RBBP8, GNAI1, ALG10, SLIRP, KIF21A, MYC, NUP35, SDAD1, NFIA, AIRIM, DDX10, ABCD3, SLC16A9, HSPH1, OSGEPL1, RIDA, NKD2, C1orf21, H3C2, WDR12, SNRPF, TMEM64, HNRNPA1, RPS26, SEMA6A, RRM2, UBE2D1, PALB2, SFR1, ZNF121, NDUFAF4, RFC4, TRIP13, PAK1IP1, NOP58, SLC38A2, DACT1, MARS2, RPL11, HTR7, NUP43, PDSS1, SFN, TMEM209, SDSL, DIAPH2, CNTNAP2, MBNL1, H4C3, NR4A3, PRIM2, NDUFAF1, RPL41, TAF1A, BRCA2, RPL39, EREG, PARP2, DIMT1, ADAT2, GCLM, KRT32, PSMG1, DDN, CCDC112, TOMM22, RPL37, TLCD1, MPHOSPH10, EXO1, ROR1, TATDN1, PLAA, ATP5MK, PDE4B, DDX21, THRB, WDR3, PRIM1, CMSS1, RLIG1, MYB, COX7B, SEMA3C, PARM1, VDAC3, TBC1D15, SKP2, GJB2, MRPL13, CYP4V2, GPX8, RPL38, DSCC1, RAD18, PRPS1, QRSL1, THNSL1, PARL, HELLS, CRYZ, RPS21, SLF1, RNF125, PACRGL, HACD3, NDUFB6, TMEM200A, TUBB3, MRPS17, HSPE1, TRIB1, FARSB, KITLG, SLC39A10, NIP7, SNRNP40, MRPL1, LACTB2, POLR3G, CPOX, TOMM7, POP1, SLC68A1, PRDX1, NR4A1, IDH3A, CEBPD, NQO1, PTGS2, PHTF2, FKBP7, TIPIN, MCM10, MELK, MGST1, H4C4, PSMG4, GPATCH4, ERVMER34-1, PTGR2, SASS6, MT1E, NEDD1, SKA3, NAA38, C17orf58, OTUD7A, HNRNPDL, BCS1L, RPL34, CPNE8, SRD5A3, FDXACB1, COL5A2, TFAP4, SCG2, GEMIN6, H4C2, ZNF215, DMAC1, MCM6, PNPT1, ZW10, BRIX1, JPH1, KIF15, AGPAT5, GJA3, MANEAL, BSN, RIOK1, SLC39A8, POLR1E, RIOX2, GPAT3, NSMCE1, CACYBP, SLC25A15, NR4A2, NCBP2AS2, CFAP68, SMC2, MRPL22, UQCRH, PPID, PFN2, HAS3, SURF2, RDH10, CEP135, NASP, BCL7A, CCT2, G2E3, CDCA7, H4C8, CWF19L1, KSR2, BICDL1, H2BC13, NDUFA1, ZNF658, ORC5, HSPA4L
